Paper: PMC12096717
Source: Rummagene, which extracts columns of genes from supplementary tables. Genes are given as human symbols even where the study used another organism, and not in the table's order.

Column: 41065_2025_454_MOESM1_ESM.docx-1-Unnamed_0
Genes (13): ALYREF DNMT1 DNMT3A DNMT3B NOP2 NSUN2 NSUN3 NSUN4 NSUN5 NSUN6 NSUN7 TET2 TRDMT1

Column: 41065_2025_454_MOESM1_ESM.docx-2-Gene_Symbol
Genes (5): DNMT1 DNMT3B GAPDH NOP2 NSUN6
